Paper: PMC8578372
Source: Rummagene, which extracts columns of genes from supplementary tables. Genes are given as human symbols even where the study used another organism, and not in the table's order.

Column: v1.xml-Table_2-Affecting_gene
Genes (8): ALDH2 ATP1A3 CHRNA5 ERCC6 GSTT1 MAPT OPRM1 RARG
